Paper: PMC11102412
Source: Rummagene, which extracts columns of genes from supplementary tables. Genes are given as human symbols even where the study used another organism, and not in the table's order.

Column: 12672_2024_Article_1038.nxml-Table_1-miRNAs
Genes (8): VEGFA PPARA BST2 FPR3 PROM1 RAB5B PPP1R12B NAIP

Column: 12672_2024_Article_1038.nxml-Table_2-mRNAs
Genes (19): MGAT4A RAB5B KCNQ2 GVQW3 OAS2 ZNF260 PMF1-BGLAP IL10RA FPR3 PPARA ARL17A PROM1 IFI44L BST2 ACSBG1 RBFOX1 ADARB2 NAIP PPP1R12B
